Paper: PMC3412720
Gene lists read by software from the paper's tables and supplementary files (Rummagene). Names were converted to human gene symbols, whatever the organism studied; row order is not kept.

Column: 1479-5876-10-116.nxml--Gene_Name
Caption: significant expression in erythroid progenitors through ontogeny we perform comparisons using the t-test (Table 2-**4**)  Statistically significant by t-test genes down-/up-regulated vs. HuURNA among examined cells. p < 0.01 (≤, ≥), p < 0.05 (<, >)CATP6V1B2BRP44CD24CDK2AP2CLTACOMTCORO1AGADD45AITGB2KIFC1LSRPSMB6SMAP2SMARCA2STAT6THYN1TMX2TPSB2VASPVIMWDR1XBP1
Genes (22): ATP6V1B2, CD24, CDK2AP2, CLTA, COMT, CORO1A, GADD45A, ITGB2, KIFC1, LSR, MPC2, PSMB6, SMAP2, SMARCA2, STAT6, THYN1, TMX2, TPSB2, VASP, VIM, WDR1, XBP1
